Gene lists read by software from the paper's tables and supplementary files (Rummagene). Names were converted to human gene symbols, whatever the organism studied; row order is not kept.

Genes (43): CD27, CD276, CD28, CD40, CD40LG, CD48, CD70, CD80, CD86, CXCL12, CXCR4, ENTPD1, HHLA2, ICOS, ICOSLG, IL2RA, IL6, IL6R, KLRC1, KLRK1, LTA, MICB, NT5E, PVR, RAET1E, TMIGD2, TNFRSF13B, TNFRSF13C, TNFRSF14, TNFRSF17, TNFRSF18, TNFRSF25, TNFRSF4, TNFRSF8, TNFRSF9, TNFSF13, TNFSF13B, TNFSF14, TNFSF15, TNFSF18, TNFSF4, TNFSF9, ULBP1
Column: Table3.xlsx-Sheet_1-Unnamed_1

Genes (23): ADORA2A, BTLA, CD160, CD244, CD274, CD96, CSF1R, CTLA4, HAVCR2, IDO1, IL10, IL10RB, KDR, KIR2DL1, KIR2DL3, LAG3, LGALS9, PDCD1, PDCD1LG2, TGFB1, TGFBR1, TIGIT, VTCN1
Column: Table4.xlsx-Sheet_1-Unnamed_1

Genes (289): AADACL2, ABCA13, ABCC5, ADAM23, ADH7, ADRA2B, AHSG, AKR1C1, AKR1C2, ALDH3A1, ALOX15, ALOX15B, ALPI, ALPP, ALX3, ANKUB1, AQP4, ARHGEF26, ARL14, ATOH7, ATP12A, ATP13A5, B4GALNT1, BACH2, BRINP3, C14orf39, C1QL1, C1QL4, C20orf141, C4orf51, CACNA1B, CACNA2D3, CALML3, CAMK2N2, CAND2, CCDC177, CDA, CDH26, CDKL4, CHST9, CNIH2, COL21A1, COX6A2, CPNE6, CRYBA2, CSH2, CTCFL, CTSE, CYP26A1, CYP2A13, CYP2F1, CYP3A7, CYP4Z1, CYP8B1, DAPL1, DCHS2, DLX6, DMRT1, DMRT2, DMRT3, DMRTA2, DZIP1L, EDN2, ELAVL2, ELFN2, EN1, ENHO, ERLN, ERVV-1, FAM181A, FAM184A, FAM25G, FAM3B, FAT2, FAXC, FCN2, FETUB, FKBP6, FOLR1, FOXD3, FOXE1, FOXE3, FOXI3, FOXN4, FSTL4, GABRQ, GAD2, GAGE10, GAL, GALNTL6, GBX1, GCKR, GDNF, GFRA3, GFY, GJB1, GLS2, GLYATL2, GNAZ, GOLGA8K, GPC3, GPC4, GPR20, GPR78, GPR87, GRIN2C, HELT, HEY1, HNF1B, HOXD11, HOXD12, HOXD13, HS3ST4, HTR3A, IGFBP2, IGFBPL1, IGSF10, IGSF23, IL40, INS, INSL4, IQCJ-SCHIP1, IRX6, ISY1-RAB43, KBTBD12, KCNB2, KCNG3, KCNH1, KLK2, KLK3, KLK8, LAMP3, LBP, LCE1C, LDHC, LEFTY2, LGALS7B, LGR5, LHFPL1, LHX1, LHX2, LRRTM1, MAEL, MAGEB2, MAGED4, MLF1, MRAP2, MSGN1, MT1A, MT4, MUC3A, MYO3A, MYO7B, MYOT, MYPN, NEFL, NEUROG1, NGB, NGFR, NKX1-2, NPPC, NPTXR, NPY, NTN1, NTN3, NTRK2, NTS, NUTM2E, NWD1, NXPH4, ONECUT1, OR7A5, ORM1, ORM2, OXGR1, OXT, PANX2, PCDH19, PCDHGB1, PCDHGC4, PHGR1, PLA2G2C, PLA2G2F, PLA2G3, PNLDC1, POF1B, POMC, PPBP, PRIMA1, PRPH, PRSS12, PRSS3, PTN, RAET1L, RASSF9, RBP1, RBP2, REG4, RFC4, RHBDL3, RIPPLY3, RNF17, RNF212, RNF212B, ROPN1B, RPL39L, RPS4Y1, RTP1, RTP3, RXFP4, S100P, SCN8A, SCNN1B, SDK1, SERPINA11, SERPINI2, SHCBP1L, SHISA2, SIX2, SLC18A3, SLC22A31, SLC25A48, SLC44A5, SLC6A13, SLC6A15, SMC1B, SMCO1, SOSTDC1, SOX2, SOX21, SOX30, SP9, SPINK1, SPINK6, SPSB4, SPTSSB, SRPK3, SSTR5, STAG3, STAR, STARD6, STMND1, SYCE2, SYCP2, SYT2, TAF7L, TCN1, TCP11, TDRD9, TFAP2B, TFF1, TFPI2, TINAG, TLX2, TMEM44, TMEM74, TMSB15A, TMSB15B, TP63, TRIM40, TRIM74, TRPV6, TSPAN19, TTR, TUSC3, UBL4B, UCHL1, UCP1, UGT1A1, UGT1A4, UGT1A6, UGT2A1, UGT2B7, UGT8, ULBP1, UMODL1, UPB1, VAX1, VIPR1, VSX1, VTCN1, WDR49, XKR5, ZBTB8B, ZFR2, ZNF214, ZNF492, ZNF541, ZNF711
Column: Table1.xlsx-Sheet_1-Supplementary_Table_S1_Analysis_of_differentially_expressed_genes_at_different_expression_levels_of_RFC4

Paper: PMC12127329
